Gene lists read by software from the paper's tables and supplementary files (Rummagene). Names were converted to human gene symbols, whatever the organism studied; row order is not kept.

Genes (8): BANK1, BCL9L, CDAN1, GP5, MYH7B, PRDM16, TOR3A, YAE1
Column: v1.xml-Table_2-Gene

Paper: PMC6982603
